Paper: PMC10042236
Gene lists read by software from the paper's tables and supplementary files (Rummagene). Names were converted to human gene symbols, whatever the organism studied; row order is not kept.

Column: Supplementary_material-Supplementary_file_1__The_results_of_the_data_analysis-s1.xlsx-DEGs_in_the_pink_module-DEGs_in_the_pink_module
Genes (2220): A4GNT AADAT AASS ABCA1 ABCA12 ABCA3 ABCB4 ABCC1 ABCC3 ABHD12 ABHD15 ABI3 ABTB2 ACACB ACAP2 ACBD3 ACD ACSL3 ACSL5 ACTN1 ACTR3B ACVR2B ADA ADAM18 ADAM28 ADAM30 ADAM33 ADAM8 ADAM9 ADAMDEC1 ADAMTS13 ADAMTS15 ADAMTS7 ADAMTS8 ADAP2 ADARB2 ADCK2 ADCY2 ADCY3 ADCY7 ADD3 ADIPOQ ADISSP ADK ADORA2B ADORA3 ADPGK ADPRH ADRA2C AFMID AFP AGBL4 AGRP AGTR2 AHNAK2 AHR AHSA1 AHSG AICDA AIF1 AIF1L AIFM2 AIM2 AK1 AKAP10 AKIRIN1 AKNA AKR1B1 AKR1E2 ALAS2 ALDH1A2 ALDH3B2 ALG1 ALG10 ALKBH7 ALOX15B ALOX5 ALOX5AP ALPK1 ALX1 AMER1 AMN1 AMPD2 AMPD3 ANAPC13 ANAPC4 ANKHD1 ANKLE2 ANKMY2 ANKRD16 ANKRD18B ANKRD39 ANKRD40 ANKRD44 ANKRD9 ANKZF1 ANXA1 ANXA2R ANXA3 AOAH AP1S2 APBA3 APBB1 APBB1IP APOA1 APOA2 APOB APOBEC3C APOBEC3G APOBR APOC1 APOD APOL1 APOL2 APOL3 APOL6 AQP9 AREG ARFGAP3 ARG2 ARHGAP22 ARHGAP25 ARHGAP26 ARHGAP28 ARHGAP30 ARHGAP4 ARHGAP6 ARHGAP9 ARHGDIB ARHGEF38 ARHGEF6 ARID5A ARL4C ARL5C ARL6IP5 ARNT2 ARPC1B ARPC3 ARPC5 ARRB2 ARRDC2 ARSD ARSG ARVCF ASAP2 ASAP3 ASB2 ASCC3 ASIC4 ASPH ASPHD1 ASTN1 ATCAY ATM ATOH7 ATP13A3 ATP1A2 ATP1B2 ATP2A3 ATP6V1D ATP6V1G2 ATP8B3 ATXN1L ATXN7L3B AVP AVPR1A AVPR2 AXIN2 AXL B4GALNT2 B4GALNT3 B4GALT5 BAIAP2 BAMBI BATF BATF2 BATF3 BAZ1A BCAM BCAR3 BCAS3 BCKDHB BCL11B BCL2A1 BCL6 BCL7A BCL9 BCL9L BCR BEND4 BET1 BET1L BFAR BHLHE40 BIN2 BIRC3 BLOC1S6 BMP2K BMP3 BMP4 BMP5 BPIFB2 BRINP2 BRK1 BROX BST2 BTBD16 BTBD19 BTG1 BTK BTLA BTN2A2 BTN3A1 BTN3A3 C10orf95 C16orf46 C16orf54 C17orf78 C19orf33 C19orf73 C1QA C1QB C1QC C1QTNF7 C1R C1RL C1S C1orf162 C1orf198 C1orf56 C2CD2L C2orf15 C3 C3AR1 C3orf18 C5AR1 C5orf15 C5orf46 C6orf141 C6orf163 C6orf52 C8orf76 C9orf72 CA6 CACHD1 CACNA1D CACNA2D4 CACNB2 CACNB4 CADPS2 CALY CAMK1 CAMK2A CAMLG CANX CAPN12 CAPN15 CAPNS2 CAPZA1 CARD16 CARD8 CARHSP1 CASKIN2 CASP1 CASP2 CASP4 CASP5 CASP7 CASP8 CASS4 CATSPER1 CATSPERH CBL CBLC CBLL1 CBLN2 CBLN3 CBR3 CBX3 CBX6 CBY1 CCDC148 CCDC152 CCDC154 CCDC17 CCDC28B CCDC50 CCDC59 CCDC71L CCDC8 CCDC85C CCHCR1 CCKAR CCL18 CCL20 CCL4 CCL5 CCM2 CCNB1IP1 CCND3 CCR1 CCR2 CCR5 CCR6 CCR7 CCRL2 CD109 CD14 CD160 CD163 CD163L1 CD180 CD2 CD200R1 CD244 CD247 CD27 CD274 CD28 CD2AP CD300A CD300C CD300LF CD300LG CD33 CD37 CD38 CD3D CD3E CD3G CD4 CD44 CD47 CD48 CD52 CD53 CD58 CD69 CD7 CD72 CD74 CD80 CD84 CD86 CD8A CD9 CD96 CDC14A CDC14B CDC25A CDC37L1 CDC42BPA CDC42EP2 CDH10 CDH15 CDH18 CDH6 CDH9 CDHR1 CDK17 CDK2AP2 CDKN1A CDKN2C CDRT15L2 CDV3 CEACAM21 CEBPA CEBPB CEBPD CEBPG CELF2 CELF6 CEND1 CENPV CEP104 CEP290 CEP70 CEP89 CERK CERS2 CERS4 CES4A CFAP276 CFD CFP CGN CHEK2 CHFR CHGA CHI3L2 CHIT1 CHML CHRM3 CHRM5 CHRNB1 CHST1 CHST11 CHST15 CIMAP1B CITED1 CKAP2 CKB CKLF CLCN1 CLDN6 CLEC12A CLEC2B CLEC2D CLEC4A CLEC4D CLEC4E CLEC4F CLEC4M CLEC5A CLEC7A CLHC1 CLIC2 CLK2 CLMB CLN3 CMKLR1 CMPK2 CMTM5 CMTM8 CNGA1 CNGA4 CNNM4 CNPY4 CNTD1 CNTFR CNTNAP2 COA7 COG8 COL26A1 COL9A3 COQ9 CORIN CORO1A CORO7 COX5A COX7A1 COXFA4L3 CP CPLX2 CRABP2 CRB2 CRELD2 CRH CRLF3 CRTAM CRTC1 CSDC2 CSF1 CSF1R CSF2RA CSF2RB CSF3R CSGALNACT2 CSNK1A1 CSNK1D CSNK1E CSRNP3 CST3 CST4 CST7 CSTA CSTB CTDSPL CTF1 CTHRC1 CTLA4 CTNNBIP1 CTNNBL1 CTSD CTSE CTSL CTSO CTSS CTSW CTSZ CUEDC1 CUL4B CUX2 CXCL10 CXCL11 CXCL13 CXCL16 CXCL5 CXCL9 CXCR2 CXCR3 CXCR6 CXorf38 CXorf65 CYB5R3 CYBB CYP26B1 CYP2A13 CYP39A1 CYP3A5 CYP46A1 CYSLTR1 CYTH4 CYTIP DAB1 DACH2 DACT2 DACT3 DAD1 DAPP1 DBH DCAF11 DCDC2B DCK DCLK1 DCSTAMP DCTN4 DCUN1D3 DDRGK1 DDX42 DDX55 DDX60 DEF6 DEGS2 DENND1C DENND3 DENND4A DENND4B DENND5A DGKK DGKZ DHCR7 DHRS2 DHRS9 DHX37 DIO3 DIRAS1 DIXDC1 DKKL1 DLGAP3 DMKN DNAJB11 DNAJB13 DNAJB8 DNAJC5B DNASE1L1 DNASE2 DNM2 DNM3 DNMBP DOCK10 DOCK11 DOCK2 DOCK5 DOCK8 DOK2 DOK3 DPCD DPEP2 DPF2 DPM3 DPY19L1 DPYSL5 DRAM2 DTX3L DUOXA2 DUS3L DUSP10 DUSP23 DYNLL2 DYNLT3 DYRK2 EBI3 EBPL EDAR EDEM2 EEA1 EEIG1 EFCC1 EFHC2 EFHD2 EHBP1L1 EHD3 EID2 EID3 EIF1B EIF2A EIF2AK3 EIF3M ELF1 ELFN1 ELFN2 ELL2 ELMO1 ELOVL4 EMB EMILIN2 EML5 EML6 ENAM ENDOG ENTPD1 EOGT EOMES EPB41L1 EPB41L2 EPB42 EPCAM EPDR1 EPHB3 EPHB4 EPSTI1 EPX ERAP1 ERAP2 ERBB2 ERCC5 ERGIC2 ERLEC1 ERN1 ESF1 ESYT1 ETV2 ETV6 ETV7 EVI2A EVI2B EVPL EXD2 EXD3 EXOC1 EXOG EXTL1 EXTL2 F2 FADS3 FAM110A FAM153A FAM178B FAM181B FAM187B FAM193B FAM216A FAM219A FAM229B FAM89B FAR2 FAS FASLG FAT2 FAT3 FBN3 FBXL6 FBXO21 FBXO34 FBXO6 FBXW12 FBXW7 FCER1G FCGR2A FCGR2B FCGR2C FCGR3B FCHO2 FCN1 FCRL3 FER1L5 FERMT3 FERRY3 FES FFAR4 FGD6 FGF11 FGF12 FGF16 FGF21 FGF4 FGFBP2 FGFBP3 FGFR2 FGFR3 FGG FGR FHIP1B FITM1 FKBP3 FKBP6 FLOT1 FLYWCH2 FMNL1 FNBP1 FNBP4 FNDC3B FNDC5 FNIP1 FOCAD FOLR2 FOSL2 FOXJ1 FOXN1 FOXO4 FPR1 FPR2 FPR3 FRAS1 FRMD1 FRMPD3 FRMPD4 FSD1L FSTL4 FUT4 FXN FXYD5 FXYD7 FZD7 GAB3 GABRB2 GAL3ST3 GAL3ST4 GALC GALNT1 GALNTL6 GALR3 GAPT GARIN5A GAS2 GATC GBE1 GBGT1 GBP1 GBP2 GBP3 GBP4 GBP5 GCAT GCK GCLM GCNT3 GCSAM GFRA3 GGTA1 GIMAP2 GJA3 GJA5 GLA GLB1L3 GLCCI1 GLCE GLI1 GLI3 GLIPR1 GLMN GLRX2 GLRX5 GLS2 GLTP GLUL GM2A GMCL1 GMDS GMIP GMPPA GNA11 GNA13 GNA14 GNA15 GNB4 GNGT1 GNGT2 GOLT1B GORAB GPC2 GPCPD1 GPD2 GPHB5 GPHN GPNMB GPR12 GPR132 GPR156 GPR15LG GPR162 GPR171 GPR174 GPR18 GPR183 GPR19 GPR34 GPR35 GPR65 GPR82 GPR84 GPRASP3 GPSM3 GPX1 GRAMD1A GREM2 GRIK5 GRIP1 GRM4 GRN GSDMD GSG1L GSTM5 GTF2E2 GTF2H5 GTPBP2 GTSF1 GULP1 GYPA GYPB GYPC GZMA GZMB GZMH GZMK GZMM HABP4 HAMP HAND2 HAP1 HAUS1 HAUS3 HAUS7 HAVCR1 HAVCR2 HBD HBQ1 HBZ HCAR3 HCFC1R1 HCK HCLS1 HCRTR1 HCST HDAC5 HEMK1 HERC1 HEXB HFE HIP1R HK3 HLA-A HLA-B HLA-C HLA-DMA HLA-DMB HLA-DOB HLA-DPA1 HLA-DPB1 HLA-DQA1 HLA-DQB1 HLA-DQB2 HLA-DRA HLA-E HLA-F HLA-G HMGCLL1 HMGCR HMGCS2 HMGN5 HOMEZ HOXA11 HOXA5 HOXA6 HOXA7 HOXB8 HOXC5 HOXC9 HOXD1 HOXD4 HOXD9 HPS3 HPS5 HPSE HRCT1 HRH1 HS3ST2 HS3ST6 HS6ST1 HSD17B4 HSD3B7 HSP90AA1 HSP90B1 HSPA6 HSPB1 HTATIP2 HTR1F HTRA4 HVCN1 HYAL4 ICAM1 ICAM3 ICOS ID1 IDH2 IDI2 IDS IER2 IER5 IFFO1 IFI16 IFI27 IFI27L2 IFI35 IFI44 IFI44L IFI6 IFIH1 IFIT2 IFIT3 IFIT5 IFITM1 IFITM2 IFITM3 IFNAR2 IFNG IFNGR1 IFT25 IFT70A IGDCC3 IGF1R IGFLR1 IGSF10 IGSF21 IGSF5 IGSF6 IKBKB IKBKE IKZF1 IKZF3 IL10 IL10RA IL11RA IL12RB1 IL13RA1 IL15 IL15RA IL16 IL17F IL17RA IL17RD IL18BP IL18R1 IL18RAP IL1B IL1R2 IL1RAPL1 IL20 IL20RA IL20RB IL21R IL27RA IL2RA IL2RB IL2RG IL32 IL33R IL4I1 IL7 IL7R ILDR2 ING5 INIP INPP1 INPP4A INPP5A INPP5D INPP5F INS INSM2 INTS8 IP6K1 IP6K2 IPMK IQCC IQCF5 IQCH IQGAP2 IRAG2 IRAK1 IRAK3 IRAK4 IRF1 IRF2 IRF2BP1 IRF6 IRF7 IRF8 IRF9 ISG15 ISG20 ISM1 ISX ITGA4 ITGA8 ITGAL ITGAM ITGAV ITGAX ITGB2 ITGB7 ITK ITLN1 ITPKC ITPR3 JADE1 JADE2 JAGN1 JAK1 JAK3 JAKMIP1 JOSD2 JRKL JSRP1 JUN JUP KANK4 KBTBD2 KBTBD8 KCNA6 KCNA7 KCNB1 KCNC2 KCNC4 KCNH4 KCNIP1 KCNK9 KCNMB1 KCNMB4 KCNN2 KCNN4 KCNRG KCNS3 KCTD20 KCTD3 KCTD6 KDF1 KDM1B KDM4C KDM7A KIAA0930 KIAA1328 KIAA1549L KIF1A KIF21B KIF7 KIF9 KIFC3 KIR2DL4 KIR3DL3 KIRREL2 KIT KITLG KLF14 KLF4 KLHL1 KLHL10 KLHL15 KLHL21 KLHL25 KLHL26 KLHL29 KLHL6 KLHL7 KLK15 KLK5 KLRB1 KLRC3 KLRD1 KLRF1 KLRG1 KPLCE KRABD1 KREMEN1 KRT8 L1TD1 LACC1 LAG3 LAIR1 LAIR2 LAMC3 LAMP3 LAPTM5 LARP6 LAT LAT2 LAX1 LCE3D LCK LCP1 LCP2 LDB3 LDHC LDOC1 LETM1 LGALS12 LGALS3BP LGALS8 LGALS9 LGR5 LHFPL2 LIF LILRA1 LILRA2 LILRA5 LILRA6 LILRB1 LILRB2 LILRB3 LILRB4 LILRB5 LIMD2 LIPF LIX1L LMAN1 LMAN1L LMO7 LOC730098 LOX LPAR5 LPGAT1 LPXN LRG1 LRIF1 LRP11 LRPAP1 LRRC10B LRRC25 LRRC31 LRRC41 LRRC52 LRRC55 LRRFIP2 LRRK1 LRRTM1 LSM11 LSM3 LSP1 LST1 LTB4R LTBP4 LTK LY6E LY75 LY86 LY9 LY96 LYAR LYN LYSMD2 LYST LYZ LYZL4 M6PR MAG MAGEE1 MAGEF1 MAGI1 MAGI2 MAL2 MALT1 MAN1B1 MAN2B1 MAP3K11 MAP3K14 MAP3K15 MAP3K6 MAP3K8 MAP4K1 MAP4K3 MAP7D2 MAP7D3 MAPK10 MAPK14 MAPK1IP1L MARCO MARK1 MATCAP2 MBD3L1 MBD4 MBD6 MBNL1 MCEMP1 MCF2 MCHR1 MCL1 MCOLN1 MCTP1 MDFI MDFIC MDM2 ME1 ME2 MED30 MET MEX3A MFNG MFSD1 MGAT1 MGAT4B MGLL MGRN1 MICALL2 MICB MICU3 MIF4GD MILR1 MIS18BP1 MITD1 MKNK1 MLF1 MMAB MMP1 MMP26 MMP9 MNDA MNMIP1 MNX1 MOB1B MOCS1 MPC1 MPDZ MPEG1 MPHOSPH6 MPZL1 MR1 MROH8 MRPS6 MRTO4 MS4A14 MS4A3 MS4A4A MS4A6A MS4A7 MSANTD3 MSC MSMO1 MSR1 MST1 MSX1 MTFR1L MTHFD2L MTNR1A MTRF1L MUC20 MUC6 MVP MX1 MX2 MXRA7 MYEOV MYF5 MYL11 MYL3 MYO1F MYO1G MYO5A MYOF MYRIP N4BP2L1 NAA30 NAB1 NAGK NAGPA NAIP NAMPT NAP1L5 NBEAL1 NBN NCEH1 NCF1 NCF2 NCF4 NCKAP1L NCOR2 NDUFA5 NDUFA6 NDUFB11 NEDD1 NEDD4L NES NEURL4 NEUROD4 NFATC2 NFE2L3 NFIL3 NFKBID NFKBIE NHLRC3 NHSL3 NIM1K NINJ2 NIP7 NIPAL2 NKAIN3 NKAPL NKG7 NKIRAS1 NLGN3 NLRC3 NLRC4 NLRC5 NLRP1 NLRP3 NMD3 NME8 NMI NMNAT1 NNAT NOBOX NOD2 NOL12 NOL8 NOPCHAP1 NOS1AP NPC1 NPEPL1 NPFF NPFFR1 NPNT NPR1 NPRL2 NPY NPY2R NR1H3 NR2F6 NR3C1 NR4A1 NR5A1 NRAS NRL NRP1 NRROS NRXN1 NSUN7 NT5C3A NT5DC3 NTAN1 NTRK2 NUDT18 NUDT4 NUP62 NUP85 NXT2 OAS1 OAS2 OASL ODC1 OGFRL1 OGN OLFML2B OMD OR12D2 OR7A17 ORAI3 ORMDL2 OSBP2 OSBPL11 OSBPL8 OSCAR OSTM1 OXCT1 OXR1 P2RX2 P2RX4 P2RX7 P2RY10 P2RY12 P2RY13 PACSIN3 PADI1 PAK4 PALD1 PALM3 PALS1 PARD6A PARD6G PARP12 PARP14 PARP4 PARP8 PARP9 PARVG PATE1 PATL2 PAWR PBX1 PBX4 PCCB PCDH1 PCDHB5 PCED1B PCGF2 PCGF6 PCSK1N PCYT1B PDCD1LG2 PDE4B PDIA2 PDIA3 PDIA6 PDK3 PDLIM2 PDLIM3 PDZRN3 PEBP4 PF4V1 PFKFB3 PFKM PHEX PHF21B PHKA1 PHLDA3 PHLDB1 PHOX2B PHTF2 PHYKPL PI16 PICK1 PIERCE2 PIGA PIGB PIGK PIK3AP1 PIK3CG PIK3R2 PIK3R5 PILRA PIM2 PITPNM3 PITX3 PIWIL1 PIWIL4 PKIB PKNOX2 PKP4 PLA1A PLA2G4F PLA2G7 PLAC8 PLAT PLAUR PLCE1 PLD4 PLEK PLEK2 PLEKHA2 PLEKHF1 PLEKHN1 PLEKHO1 PLEKHO2 PLOD1 PLP1 PLSCR1 PLXNA4 PLXNC1 PMM2 PNLDC1 PNO1 POC5 PODXL PODXL2 POLD4 POLR2F POLR2J2 POLR3B POLR3G POMC POMGNT2 POMZP3 POT1 POU5F1B PPARGC1A PPCDC PPFIA2 PPIP5K2 PPM1M PPP1R12B PPP1R13B PPP1R13L PPP1R3D PPP1R9A PPP2R2D PPT1 PRAM1 PRAME PRB3 PRDM1 PRDM12 PRDX2 PREX1 PRF1 PRICKLE2 PRIM1 PRIMA1 PRKACG PRKCB PRKCI PRKCZ PRLH PRMT2IP PRPH2 PRPS2 PRR19 PRR23E PRR35 PRR7 PRRG3 PRRX2 PRSS12 PRSS16 PRSS21 PRSS33 PRSS36 PRSS8 PRX PSAPL1 PSCA PSD PSD4 PSG7 PSKH1 PSMB10 PSMB8 PSMB9 PSORS1C1 PSTK PSTPIP1 PSTPIP2 PTAFR PTGDR PTGER3 PTGR3 PTHLH PTK6 PTN PTOV1 PTP4A3 PTPN12 PTPN18 PTPN21 PTPN22 PTPN3 PTPN4 PTPN6 PTPRC PTPRCAP PTPRD PTPRE PTPRT PURG PVRIG PWWP2B PYCARD PYHIN1 QRICH2 QSOX1 QSOX2 R3HCC1L RAB11FIP2 RAB27A RAB32 RAB33A RAB35 RAB37 RAB3A RAB42 RAB7B RAB8B RAC2 RAC3 RAET1E RAG1 RALGDS RAP2B RAPGEF1 RAPGEF6 RARRES2 RASA3 RASD2 RASGEF1A RASL11A RASSF3 RASSF4 RASSF5 RASSF8 RB1 RBBP8NL RBCK1 RBFOX1 RBM22 RBM23 RBM3 RBM4 RBM43 RBP1 RBP2 RBP3 RCN2 RCOR2 RCSD1 RDH10 REC8 RECQL REEP3 REN RERGL RFTN1 RFX2 RGL3 RGS1 RGS10 RGS14 RGS18 RGS19 RHAG RHBDF2 RHBDL2 RHO RHOG RHOH RIBC1 RIGI RIMS4 RIN3 RINT1 RIPK2 RLN3 RMND5A RNASE2 RNASE6 RNF125 RNF135 RNF151 RNF166 RNF168 RNF208 RNF213 RNF217 RNF32 RNF43 RNF44 RNFT1 RNPEP RP2 RPH3A RPN2 RPS24 RPS28 RPS29 RPS6KL1 RRAD RRAGB RRM2B RRP7A RSAD2 RTP4 RUNX3 RYR3 S100A10 S100A16 S100A4 S100A8 S100A9 S100PBP SACK1F SACK1G SALL2 SALL3 SAMD11 SAMD12 SAMD13 SAMD3 SAMD8 SAMD9 SAMD9L SAMHD1 SAMSN1 SASH3 SAXO4 SBK1 SCAND1 SCARA5 SCARF2 SCD5 SCN11A SCN1B SCN2B SCO2 SCTR SDR39U1 SDS SEC14L2 SEC24A SEC61A1 SECISBP2L SELL SELPLG SEMA3D SEMA3G SEMA4B SEMA5A SEMA6B SEMA6C SENP1 SERINC3 SERPINA1 SERPINB1 SERPINB8 SERPINB9 SERPINE1 SERPINF1 SERPING1 SETD7 SEZ6L SEZ6L2 SF3B5 SFMBT2 SGMS1 SGSH SH2D1A SH2D1B SH2D2A SH3BGR SH3BP4 SH3RF1 SHISA7 SHROOM2 SIGLEC1 SIGLEC10 SIGLEC7 SIGLEC9 SIK3 SIL1 SIM1 SIRPA SIRPB1 SIRPB2 SIRPG SIRT5 SIT1 SKIDA1 SLA SLA2 SLAMF7 SLAMF8 SLC11A1 SLC14A1 SLC15A3 SLC16A2 SLC16A6 SLC19A2 SLC1A3 SLC20A2 SLC22A3 SLC25A23 SLC25A27 SLC25A3 SLC25A33 SLC25A40 SLC25A47 SLC29A2 SLC29A3 SLC2A1 SLC30A7 SLC32A1 SLC35A1 SLC35E3 SLC38A1 SLC38A3 SLC38A4 SLC39A1 SLC39A14 SLC39A9 SLC43A3 SLC4A7 SLC5A3 SLC6A4 SLC75A1 SLC7A3 SLC9A2 SLC9A9 SLC9B2 SLCO2B1 SLFN5 SLITRK3 SLMAP SLU7 SMAD6 SMAGP SMARCA1 SMARCAL1 SMCO4 SMDT1 SMIM12 SMIM3 SMIM43 SMIM8 SMYD4 SNAI3 SNAPC2 SNCAIP SNRNP200 SNRNP40 SNX20 SOAT1 SORCS1 SOWAHC SOX15 SOX6 SP1 SP100 SP110 SP140L SPAG1 SPAG16 SPATA16 SPATA2L SPATS2L SPCS3 SPHKAP SPI1 SPIDR SPIN2A SPINK13 SPMIP4 SPMIP5 SPMIP6 SPRED1 SPSB1 SPSB4 SRD5A2 SREBF1 SRGN SRL SRP19 SRSF6 SRXN1 SRY SS18L1 SSR3 SSR4 SSUH2 ST3GAL4 ST3GAL5 ST6GALNAC3 ST6GALNAC4 STAB2 STARD10 STARD3 STARD3NL STARD5 STAT1 STAT2 STAT4 STEAP3 STK17B STK32A STK39 STK4 STMN3 STMN4 STOX1 STRBP STX11 STX16 STXBP4 SULF2 SULT1B1 SULT1E1 SUN1 SUN2 SURF2 SUSD5 SWI5 SYBU SYCP2 SYDE2 SYP SYT17 SYT5 SYTL1 SYTL2 SYTL3 TACC2 TACR1 TAF5L TAGAP TAMM41 TANGO2 TANK TAP1 TAP2 TAPBP TAPBPL TAS2R10 TAS2R4 TASL TBC1D10C TBC1D2 TBC1D8 TBC1D8B TBL1XR1 TBL1Y TBX15 TBX19 TBX2 TBX21 TBXAS1 TCAIM TCEA2 TCF21 TCF7L1 TCHH TCIRG1 TCL1B TCP11L1 TDRD7 TECTA TEDDM1 TEK TENM4 TES TESPA1 TEX19 TEX26 TFPI TFPI2 TGFBR3 THAP1 THBD THEMIS THEMIS2 THG1L THRA THRB THSD7B TICAM1 TIFA TIGD4 TIGIT TIMD4 TIMM8A TIMP1 TINCR TIPARP TIPE2 TLE2 TLE3 TLR1 TLR10 TLR2 TLR6 TLR7 TLR8 TM6SF1 TMA16 TMC6 TMC8 TMCO2 TMCO6 TMED2 TMED9 TMEM129 TMEM131 TMEM132C TMEM141 TMEM144 TMEM154 TMEM182 TMEM185A TMEM209 TMEM234 TMEM245 TMEM25 TMEM38A TMEM54 TMEM62 TMEM65 TMEM71 TMEM74 TMEM74B TMEM79 TMEM87A TMEM87B TMEM8B TMEM92 TMX1 TMX3 TNFAIP3 TNFRSF10A TNFRSF11A TNFRSF12A TNFRSF1B TNFRSF25 TNFRSF4 TNFRSF9 TNFSF13B TNFSF14 TNFSF4 TNFSF8 TNFSF9 TOP1MT TOR1AIP1 TOR1B TOX2 TOX3 TPD52L3 TPK1 TPM1 TPP1 TPP2 TPRG1 TPRN TRABD TRAF1 TRAF2 TRAF3IP3 TRAF4 TRAF5 TRAM1 TRANK1 TRAT1 TREM2 TRIB3 TRIM14 TRIM21 TRIM22 TRIM38 TRIM4 TRIM47 TRIM5 TRIM63 TRIM71 TRIP10 TRMT1 TRMT10A TRNAU1AP TRPM2 TRPM5 TRPV2 TSC1 TSC22D2 TSKS TSPAN6 TSPO TSPY1 TSPYL4 TSR1 TTBK1 TTC13 TTC31 TTC9C TTI1 TTYH1 TTYH3 TUB TUBA4A TUBB1 TUFM TYMP TYROBP UBAC2 UBASH3A UBE2D2 UBE2J1 UBE2L6 UBE2QL1 UBE2V2 UBR2 UCP2 UGP2 UGT8 ULK4 UNC13C UNC5C UNC5D UNC93B1 UPK1A UPK2 UPK3A UQCC2 USP18 USP29 USP31 USP46 UTP6 VAMP4 VAPB VAV1 VAV2 VCF1 VCF2 VCL VCX2 VIPR1 VIPR2 VMA21 VMO1 VMP1 VNN2 VPS37D VPS51 VRK2 VSIG1 VSIG10 VSIG2 VSIG4 VWA5B2 VWA7 WAS WASF3 WDFY1 WDFY4 WDR13 WDR4 WDR6 WDR87 WDR91 WHAMM WIPF1 WLS WNT11 WNT4 WNT7B WSB2 WSCD2 WTIP WWC2 XAF1 XAGE2 XCL1 XPNPEP1 XRCC4 XRN1 YBX1 YIPF3 YPEL3 YPEL4 YTHDC2 ZAP70 ZBED2 ZBTB25 ZBTB41 ZBTB46 ZBTB48 ZBTB5 ZBTB8A ZC3H12B ZC3H12D ZCCHC2 ZDHHC11 ZDHHC15 ZDHHC6 ZEB2 ZFAND2A ZFP28 ZFP3 ZFP69 ZFTA ZFYVE9 ZG16 ZGLP1 ZHX1-C8orf76 ZHX2 ZHX3 ZKSCAN2 ZMAT3 ZMAT4 ZMIZ1 ZMYND15 ZNF10 ZNF101 ZNF132 ZNF165 ZNF217 ZNF250 ZNF267 ZNF273 ZNF287 ZNF354C ZNF385B ZNF428 ZNF44 ZNF442 ZNF444 ZNF484 ZNF485 ZNF492 ZNF497 ZNF536 ZNF554 ZNF556 ZNF557 ZNF563 ZNF565 ZNF587B ZNF593 ZNF600 ZNF613 ZNF618 ZNF692 ZNF700 ZNF709 ZNF713 ZNF717 ZNF746 ZNF75D ZNF76 ZNF765 ZNF780B ZNF793 ZNF829 ZNF831 ZNF853 ZNFX1 ZNRF3 ZSCAN23 ZYG11B

Column: Supplementary_material-Supplementary_file_2_A_brief_description_of_the_identified_hub_genes.-s2.docx-0-Unnamed_0
Genes (12): CCL5 CCR5 CD86 CSF1R ITGAM ITGB2 LCP2 PLEK PTPRC RAC2 TLR2 TYROBP
